Paper: PMC9732218
Gene lists read by software from the paper's tables and supplementary files (Rummagene). Names were converted to human gene symbols, whatever the organism studied; row order is not kept.

Column: oyac181_suppl_supplementary_tables.docx-2-Gene
Caption: 60.9% of samples were primary prostate specimens whereas 39.1% were in a metastatic site (**Supplementary Table S1**)  Click here for additional data file
Genes (15): ATM BARD1 BRCA1 BRCA2 BRIP1 CDK12 CHEK1 CHEK2 FANCL PALB2 PPP2R2A RAD51B RAD51C RAD51D RAD54L
